Source: Rummagene, which extracts columns of genes from supplementary tables. Genes are given as human symbols even where the study used another organism, and not in the table's order.

Genes (28): ASXL1, BRAF, CALR, CBL, CSF3R, DNMT3A, ETNK1, EZH2, IDH1, IDH2, JAK2, KIT, KRAS, MPL, MYD88, NOTCH1, NPM1, NRAS, PPM1D, RUNX1, SETBP1, SF3B1, SRSF2, TET2, TP53, U2AF1, UBA1, WT1
Column: kead435_supplementary_data.docx-1-Gene

Genes (29): ASXL1, BRAF, CALR, CBL, CSF3R, DNMT3A, ETNK1, EZH2, FLT3, IDH1, IDH2, JAK2, KIT, KRAS, MPL, MYD88, NOTCH1, NPM1, NRAS, PPM1D, RUNX1, SETBP1, SF3B1, SRSF2, TET2, TP53, U2AF1, UBA1, WT1
Column: kead435_supplementary_data.docx-2-Gene

Paper: PMC10836998
